Paper: PMC2785783
Source: Rummagene, which extracts columns of genes from supplementary tables. Genes are given as human symbols even where the study used another organism, and not in the table's order.

Column: 1465-9921-10-113.nxml--Unnamed_0
Caption: increased in individuals with stable COPD compared to those with rapidly progressive COPD (Table **6**)  Comparison of Plasma Cytokine Levels between Rapid Decliners Stable COPD Participants and Normal ControlsIL-1βIL-1RaIL-2*IL-2R*IL-4IL-5IL-6IL-7IL-8IL-10IL-12p40/p70IL-13IL-15IL-17TNF-αIFN-αIFN-γGM-CSFMIP-1αMIP-1βIP-10MIGEOTAXIN*RANTESMCP-1
Genes (13): CCL2 CCL5 CXCL10 CXCL9 IL10 IL13 IL15 IL17A IL4 IL5 IL6 IL6R IL7
